Paper: PMC8185503
Gene lists read by software from the paper's tables and supplementary files (Rummagene). Names were converted to human gene symbols, whatever the organism studied; row order is not kept.

Column: or-46-01-8102.nxml--Protein_name
Caption: 2C. Considering the centrosomal localization of ROCK1, proteins associated with centrosomal localization were investigated (**Table I**)  Centrosomal proteins identified by nano-LC-MS&MSBCCIPDCTN2KIF2AKIF2CPLEKHG6TPRZW10ACTR1AAURKBMEAF6NUDT21NUMA1RANBP1TOP2ACALM3HSPA1BCCT8NPM1HSPA6CCT4TCP1CCT5MDH1DHX9RUVBL2C14orf166CROCCMAPRE1PAFAH1B1
Genes (29): KIF2C, DCTN2, TCP1, DHX9, MDH1, RTRAF, PLEKHG6, RUVBL2, ZW10, KIF2A, MAPRE1, PAFAH1B1, NUDT21, TPR, MEAF6, TOP2A, BCCIP, NPM1, CCT5, RANBP1, CALM3, CCT8, HSPA6, HSPA1B, AURKB, ACTR1A, NUMA1, CROCC, CCT4
